Gene lists read by software from the paper's tables and supplementary files (Rummagene). Names were converted to human gene symbols, whatever the organism studied; row order is not kept.

Genes (5): CYP2B6 CYP2C9 CYP2C19 CYP2D6 CYP3A5
Column: CTS-18-e70406.nxml-TABLE_3-Gene; CTS-18-e70406-s005.docx-0-CYP_Drug; CTS-18-e70406-s005.docx-0-Gene; CTS-18-e70406-s006.docx-0-CYP_Drug; CTS-18-e70406-s006.docx-0-Gene; and 3 more

Genes (8): CYP4F2 CYP2B6 CYP2C19 CYP2C9 CYP2C8 CYP3A5 CYP3A4 CYP2D6
Column: CTS-18-e70406-s004.docx-0-CYP_Enzyme

Paper: PMC12619694
